Paper: PMC13748290
Source: Rummagene, which extracts columns of genes from supplementary tables. Genes are given as human symbols even where the study used another organism, and not in the table's order.

Column: Supplementaryfile1.docx-0-Target_molecule
Genes (12): CD69 CD80 CD83 CD86 FCGR3B KLRC1 KLRC2 LAMP1 NCAM1 PTPRC TIGIT TNFRSF9
